Paper: PMC12644204
Gene lists read by software from the paper's tables and supplementary files (Rummagene). Names were converted to human gene symbols, whatever the organism studied; row order is not kept.

Column: 10238_2025_Article_1966.nxml-Table_1-Gene
Genes (6): G0S2 FDX1 ACLY HSD11B2 ETNK2 HADH
